Paper: PMC11982706
Gene lists read by software from the paper's tables and supplementary files (Rummagene). Names were converted to human gene symbols, whatever the organism studied; row order is not kept.

Column: JEV2-14-e70051.nxml-TABLE_2-Uniquely_expressed_transcripts_in_COVID_EVs
Genes (65): A2M, ARCN1, ATPSCKMT, AUP1, C18orf32, CAPG, CCDC124, CDC34, CKAP2, CSF3R, CSNK2B, CTSS, CYP27C1, CYREN, DTWD1, ESD, FBXL4, FOXP1, FRA10AC1, FUNDC2, GNB2, GOLGA4, GPBP1L1, GRHL1, GTF2IRD2, HK1, HSP90B1, IL1R2, KIAA1143, KIF5B, KIFAP3, LY9, MANBAL, MFF, MOSPD1, MUC22, MXD1, MYL4, MYLK, OR4F17, PARP9, PEX19, PHF5A, POLR3C, R3HCC1, RBM8A, RNF2, RYBP, SAR1A, SHC4, SIGMAR1, SLC1A5, SPNS3, SRSF8, TMCC2, TOB1, TRIM4, TWF2, VTA1, WDR26, WDR46, XRN1, YY1AP1, ZNF484, ZNF638

Column: JEV2-14-e70051-s001.docx-1-R1_vs_Control_Placenta_Transcriptome
Genes (27): ADARB1, BMP5, CLIC2, ENO2, FN1, GNLY, IGFBP6, LAMB3, MAP1LC3C, MICAL3, MMP12, MTARC2, OMD, P2RX1, PENK, PRELP, PRL, PTGER2, RORB, SCN9A, SDK1, SIGLEC6, SLC22A3, STAT4, SYNPO2, TMPRSS3, UPK1B

Column: JEV2-14-e70051-s001.docx-3-Transcriptional_Regulators_of_Placenta_Transcriptome
Genes (55): AGT, AHR, AKT1, ANGPTL6, CD36, CEBPB, CXCR4, CYP19A1, ELN, ESR1, EZH2, FAS, FASLG, FGF19, FGF3, FOS, FOXC2, GAL, GPX8, GRN, HIF1A, HRAS, IFNG, IGF1, IGF2, IL10, IL13, IL1B, IL4, IL6, IRS2, JUN, LEPR, LGALS1, MAFB, MAP2K1, P2RY1, PCBP1, PER1, PER2, PGR, PLD1, PPARG, PRKN, PRLH, RARG, SPZ1, STAT3, STAT6, TGFB1, TNF, TP53, TRIM29, UCP3, USP38

Column: JEV2-14-e70051-s001.docx-5-Uniquely_Expressed_Transcripts_Associated_with_Adverse_Pregnancy_Outcomes
Genes (35): A2M, ALDH1A1, APBA3, APPL1, CAPG, CCDC18, CENPT, CTSS, FOXP1, FPR2, GPBP1L1, GRHL1, HK1, HSP90B1, IMP3, KIF5B, LIN54, LRRC8B, METTL14, MUC22, MXD1, MYLK, PAFAH1B2, PSG2, RAP1GDS1, RNASE1, RNF138, RYBP, S1PR4, SHC4, SLC1A5, THAP12, TNFSF13, WDR26, XRN1
